Paper: PMC3096647
Gene lists read by software from the paper's tables and supplementary files (Rummagene). Names were converted to human gene symbols, whatever the organism studied; row order is not kept.

Column: pone.0019829.s001.docx-0-Gene_Name
Caption: cells after E. coli challenge, we used a subgenomic library targeting 425 genes (Supplementary **Table S1**)  List of splicing factors tested for a role in IL-1β secretion using shRNA.(DOCX)  Click here for additional data file
Genes (194): ILF2, NONO, CDC40, EEF1A1, DDX19B, CTNNBL1, NIFK, DDX17, HSPA5, DNAJC8, MSI2, DDX54, FKBP3, GPATCH1, KIN, HSPA1B, PRPF40B, DDX41, VIRMA, LSM4, LSM7, ADAR, SNRNP200, CCNA1, EXOSC7, HNRNPUL1, NUCLEOLIN, DDX49, HNRNPK, DDX6, RBFOX1, DDB1, HSPA8, DDX23, CLK4, DDX21, CELF4, EIF3A, CD2BP2, FAU, CCAR2, WDR83, HNRNPA1, DNAJC6, CPSF6, CDK12, MBD5, HDAC2, EIF3E, SRRT, EXOSC2, CPSF2, AKAP8, FMR1, DHX38, MAGOH, H2AC6, YBX3, FAM32A, CCNK, CWF19L1, CDC5L, CSTF3, EXOSC5, LSM1, INTS3, MSI1, SDE2, SNU13, FAM120A, HNRNPAB, HNRNPH2, ERVW-1, ILF3, LSM11, FIP1L1, EIF4A3, FUBP1, LSM6, HNRNPA2B1, DHX15, DIS3, HNRNPD, CRNKL1, DDX1, PRPF6, RACK1, HNRNPF, HNRNPR, EXOSC4, ELAVL4, DDX5, CCDC12, EIF3L, DNAJC17, ELAVL1, LUC7L, CDK11A, BUB3, BCAS2, DEK, EXOSC10, ZC3H18, CHERP, FRG1, ELAVL2, HNRNPA0, IGF2BP1, IQGAP1, HTATSF1, EXOSC1, HNRNPH1, EFTUD2, HCFC1, CELF1, DDX3X, CELF2, EXOSC9, CPSF3, AQR, RBM26, DDX46, DHX35, HNRNPL, EIF4A2, RBMXL2, NDUFA1, DIDO1, CLK1, CIRBP, CPSF4, H2AC18, THOC5, RTCB, EP400, CWC15, HNRNPDL, NOSIP, LSM5, GRSF1, CLK2, ELAVL3, HNRNPC, LSM3, SRSF10, LSM2, CSN3, SLX9, DHX9, EWSR1, EXOSC3, PAXBP1, ADIRF, HNRNPH3, ABT1, THOC7, KIF16B, HNRNPA3, EXOSC8, HNRNPU, CFAP20, MOV10, FUS, DHX16, KHSRP, MFAP1, HNRNPM, GCFC2, MYEF2, C1QBP, LSM8, CELF5, IK, HNRNPCL1, LSM10, MATR3, DHX8, HNRNPLL, NCBP2, ESS2, RTRAF, HMGB1, EIF2S2, EIF3I, NCBP1, CPSF1, KPNA2, DDX39A, HMGB3, ACIN1, CLK3, CELF6, ERCC3, GTF2I

Column: pone.0019829.s001.docx-0-Gene_Name_1
Genes (210): SKIC2, SNRPB2, SRSF4, TFIP11, RPS11, SMARCA5, RBM12, RBM17, SRSF11, SNRPG, SMC1A, PABPC4, SF3A3, SF3B4, PNN, U2AF2, RPS10, RPS19, SRRM1, S100A8, PRP4K, SUGP1, RPL5, TIA1, QKI, NELFE, THOC6, PRPF38A, RBM3, RBMS1, PTBP3, TRA2A, RBM7, PRPF38B, SFPQ, PRPF3, PRPF4, RNGTT, S100A9, TUBA4A, TDRD3, SART1, RBM39, SRSF2, TIAL1, PPIL2, NXF1, CLASRP, ALYREF, PTBP1, RPS15, RPS4X, SNRNP70, SYNCRIP, RUVBL1, ZCCHC8, ZC3H13, SAFB2, RPS9, SAFB, PCBP2, SNRPE, TCERG1, PRPF19, RPS29, SNRPB, SSB, PRPF18, SNRPD2, MTREX, SNRPD3, CELF3, PCBP3, POLR2B, PIAS1, RPS15A, SF3B1, SRSF3, SLU7, SRP9, PRCC, TXNL4A, SRSF8, RBMX, RBFOX2, RBM8A, PPIL3, RBBP7, PABPC1, SF3A1, SMU1, U2AF1L4, PLRG1, RBM10, WDR33, TAF6, SRPK3, SRSF5, TOPORS, PCBP1, RPL23A, VIM, SF3B6, SNRPD1, USP39, SYF2, RBM25, YBX1, PRKRA, ZMAT2, RBP7, REXO1, SPEN, SRSF6, RPS13, NOVA1, SF3B5, NOVA2, SNRNP27, SMC2, SNW1, SNRNP40, PHF5A, ZFP36L1, SNRPA1, SMNDC1, POLDIP3, TPR, U2AF1, SF1, RPS16, ZNF207, TPX2, SRPK1, SRRM2, PPIH, SF3A2, THOC3, RPS5, RPS17, RPS25, TTF2, SF3B3, XRN2, PRPF8, SNRPA, PPIL1, RPS4Y1, UBL5, XAB2, TRNT1, U2SURP, RALY, SNRPN, RPS18, SRP19, RPS3A, RBM15, WTAP, PARP1, PSEN1, SNRPC, TET1, RBM22, PPM1G, PTBP2, POLR2A, RPS3, RBMX2, PPWD1, PUF60, RAVER1, RBM5, SNRPF, RPL22, SRSF1, NUDT21, TOP1MT, ZFR, SRSF9, WBP11, RNPS1, PSIP1, RPS8, TNPO1, MEX3B, TAF15, PABPN1, RPS12, CWC27, REXO2, SRSF7, PRPF31, PPIE, RPS7, TUBB, SPPL3, THOC1, PCBP4, RPL31, SNIP1, SRP68, STRBP, TRA2B, UNK, ZRSR2, RUVBL2, NUMA1, XRCC6, SREK1
